Paper: PMC3524166
Gene lists read by software from the paper's tables and supplementary files (Rummagene). Names were converted to human gene symbols, whatever the organism studied; row order is not kept.

Column: pone.0051710.s002.docx-0-Gene
Caption: DNA since it is highly sensitive. Primer sequences and PCR conditions are listed in **Table S1**  Primer sequences and PCR conditions. Overview of all used primer sequences and PCR conditions.(DOCX)  Click here for additional data file
Genes (11): APC CYLD PPIA PTCH1 RASSF1 SFRP1 SFRP2 SFRP4 SFRP5 SHH TSC1
